Source: Rummagene, which extracts columns of genes from supplementary tables. Genes are given as human symbols even where the study used another organism, and not in the table's order.

Genes (5): C2 C6 C3 C4A C5
Column: pharmaceutics-17-01314.nxml-Table_4-Unnamed_0

Paper: PMC12566698
